Gene lists read by software from the paper's tables and supplementary files (Rummagene). Names were converted to human gene symbols, whatever the organism studied; row order is not kept.

Genes (35): FERMT2 EPDR1 SLC38A5 IL6 COL4A1 MICAL2 NRCAM COL4A2 ETS1 THY1 PCDH7 VGLL3 TINAGL1 MPDZ PTGS2 CCND2 COL12A1 IL17RD MSRB3 NNMT RFLNB ITGA1 ICAM1 GPR176 EGFR HEG1 SLIT2 AXL VCAN LRRN1 AEBP1 SVEP1 CCN2 SULF1 FHOD3
Column: capr-25-0027_supplementary_table_2_suppst2.xlsx-B-_Related_to_Fig_2B-Unnamed_2

Genes (10): PTPRK ARHGAP42 ARHGEF28 WWC2 ZXDB SKIL COL4A1 CHRNB1 USP34 SLIT2
Column: capr-25-0027_supplementary_table_2_suppst2.xlsx-B-_Related_to_Fig_2B-Unnamed_4

Genes (6): SORT1 ALCAM ABCA7 EDEM1 SLC25A23 TGM2
Column: capr-25-0027_supplementary_table_2_suppst2.xlsx-B-_Related_to_Fig_2B-Unnamed_5

Genes (9): MLPH ALCAM FOXA1 KLHL5 TNFSF11 SLC25A23 TRIM6 TGM2 HOXB2
Column: capr-25-0027_supplementary_table_2_suppst2.xlsx-B-_Related_to_Fig_2B-Unnamed_7

Genes (21): DPYSL3 GYPC SCARF2 COL5A1 COL12A1 RFLNB TOX ARK2C SERPINF1 FBLN1 CD70 AXL TBX2 WIPF1 FHOD3 IGFBP4 SULF1 CNRIP1 CSDC2 PCDH18 TRO
Column: capr-25-0027_supplementary_table_2_suppst2.xlsx-B-_Related_to_Fig_2B-Unnamed_8

Genes (14): CLDN1 C3 TNFAIP2 XDH ITPR2 DAPP1 CD14 GJB2 C1QTNF1 CYP24A1 ANPEP PDZK1IP1 ACSL1 S100A8
Column: capr-25-0027_supplementary_table_2_suppst2.xlsx-B-_Related_to_Fig_2B-Unnamed_10

Genes (10): ADAMTS9 KRT6A KLF6 IFIT2 RIGI OAS2 LAMA3 SAMD9 OASL STARD13
Column: capr-25-0027_supplementary_table_2_suppst2.xlsx-B-_Related_to_Fig_2B-Unnamed_11

Genes (21): TP53INP2 REEP6 SLC16A5 ESR1 SLC9D1 ERN1 MBOAT1 TRIM6 ACOT11 LAMA5 FOXA1 ABCA7 EPS8L1 SLC67A1 CCDC92 TGM2 PROM2 KLHL5 MINDY1 TSPAN1 HDAC11
Column: capr-25-0027_supplementary_table_2_suppst2.xlsx-B-_Related_to_Fig_2B-Unnamed_12

Genes (63): ADAMTS1 POPDC1 CRYAB SYNM DCUN1D3 HEG1 LTBP4 FAM184A TINAGL1 VGLL3 LAMB1 SERPING1 CBLB SPARC TGFB1I1 IGFBP3 MYL9 SLC4A3 RCSD1 NT5E SLIT2 KCNMA1 GSN VSIR NNMT MSRB3 IL1B GPSM1 LGALS1 VIM MTSS1 ITGA1 FBLN1 COL5A2 PRDM1 AGPAT4 APOE PTGS2 CDC42EP2 SH3TC1 NGFR PROS1 FERMT2 LRP1 LAMB3 TAGLN AKT3 MYLK NRCAM ICAM1 HTRA1 AEBP1 KANK4 LAMA3 CYGB MCAM KRT75 ACTG2 PCDH7 SLCO3A1 CCND2 ITGA6 CDH4
Column: capr-25-0027_supplementary_table_2_suppst2.xlsx-B-_Related_to_Fig_2B-Unnamed_13

Genes (7): PGM2L1 CCNG2 FOXO3 PIK3IP1 BTG1 KLF6 GNAI2
Column: capr-25-0027_supplementary_table_2_suppst2.xlsx-B-_Related_to_Fig_2B-Unnamed_14

Genes (51): EFNA1 ZER1 PPDPF NBR1 PDCD4 EPB41L4A IL1R1 GLRX TNFSF10 CD40 CAST CCNG2 AGFG2 IL17RC LRP1 C1QTNF1 CRYL1 FKBP1B SYNE2 SEMA3A LTBP1 GABARAPL1 LAMB3 TMC6 CD63 G0S2 ELF3 TNRC6B SYT1 SYNE1 CBLB VAT1 TINF2 THBS3 FARP1 KLF12 STRA6 SEMA4F RAB5B PNRC1 OTUB2 CAPG ANO10 OASL MTOR SAMD9 BNIP3L ADM PPARA FN1 AKAP13
Column: capr-25-0027_supplementary_table_2_suppst2.xlsx-B-_Related_to_Fig_2B-Unnamed_15

Genes (22): WIPI1 EHBP1L1 AMPD3 RIOK3 C3 IL33 ACSL1 MTSS1 ANO10 CD14 SMOX CLDN4 YPEL5 SLC22A23 TNRC6B SDCBP CAST C1S OTUB2 COXFA4L3 BNIP3L LAMP2
Column: capr-25-0027_supplementary_table_2_suppst2.xlsx-B-_Related_to_Fig_2B-Unnamed_16

Genes (9): AXL CCN1 PTPN14 CCN2 ASAP1 TGFB2 ARHGEF17 CRIM1 CCDC80
Column: capr-25-0027_supplementary_table_2_suppst2.xlsx-C-_Related_to_Supp_Fig_2C-Supplementary_Table_2C-_Related_to_Supp_Figure_2C

Genes (30): DNAJB6 FSTL1 NEDD4L CCN2 PCDH7 GCNT1 TUFT1 RAB11FIP1 RBMS2 TINAGL1 IL6 SVEP1 HEG1 WWC1 TGFB2 PDGFB COL12A1 UGCG TNFAIP3 CRIM1 ABL2 ETS1 IGF2BP2 PLOD2 LIF FAM167A PTGS2 STARD13 KCTD12 CCN1
Column: capr-25-0027_supplementary_table_2_suppst2.xlsx-C-_Related_to_Supp_Fig_2C-Unnamed_2

Genes (82): OSBP2 KRT7 CDC14B SLIT2 PAPPA TINAGL1 KCTD14 FADS1 COL4A1 LRCH3 AKAP12 PCDH7 TUFT1 LAMA4 ARK2N PRUNE2 RFTN1 PATZ1 VCAN CCN2 CCDC80 EGFR NRCAM CDH2 LRRN1 GLIS2 TLCD4 TGM2 ARHGEF17 PTPRJ SVEP1 DNAJC6 COL4A2 CCN1 TSPAN15 AXL MSRB3 NFE2L3 MITF NT5DC3 TCF7L1 SMARCA1 MGLL DLC1 SDK1 MYBL1 BICC1 THSD4 SLC46A1 MEGF6 PLOD2 NALCN PTGS2 FSTL1 CGN MAN2A2 TEAD1 COL12A1 CRIM1 MYADM DAB2 SAMD4A GCNT1 HYI IGF2BP2 HEG1 CHD2 GARRE1 HS3ST3B1 LYN WWC2 WWC1 TGFB2 PDE5A ZNF496 ALCAM LTBP2 NTN4 TRIO LOXL2 PPARA UGCG
Column: capr-25-0027_supplementary_table_2_suppst2.xlsx-C-_Related_to_Supp_Fig_2C-Unnamed_5

Genes (12): ITGB2 CCN1 FAM167A PLAC8 COL12A1 BDNF EFEMP1 FOXF2 STARD13 COL8A1 FAT4 SUSD2
Column: capr-25-0027_supplementary_table_2_suppst2.xlsx-D-_Related_to_Supp_Fig_2F-Unnamed_3

Genes (45): DDAH1 SLC25A37 BDNF COL8A1 FZD2 CCN1 CDC14B EPOR ARK2C ALCAM LONRF3 CFAP251 FGFR1 SIM2 ITGB2 AXL KRT7 GLIS2 COL12A1 MITF FBN1 PATZ1 TGM2 HS3ST3B1 CPVL PLAC8 SLC7A6 LAMA4 RHOBTB3 EFEMP1 NR2F1 PRUNE2 NALCN DLC1 TRAM2 MYPN KRT18 NFE2L3 BLMH FADS1 TCF7L1 SAMD4A AKAP12 CNN3 WWC2
Column: capr-25-0027_supplementary_table_2_suppst2.xlsx-D-_Related_to_Supp_Fig_2F-Unnamed_4

Genes (9): NNMT AKT3 TAGLN VGLL3 MSRB3 TIMP2 MYL9 RAB31 CCDC80
Column: capr-25-0027_supplementary_table_2_suppst2.xlsx-E-_Related_to_Supp_Fig_2I-Supplementary_Table_2E-_Related_to_Supp_Figure_2I

Genes (31): FSTL1 PTGS2 ADAMTS1 SERPINB3 TENT5B SERPINB2 VSIR CCBE1 FAT4 GPRC5A TUFT1 IL7R IL1R2 BASP1 COL8A1 TINAGL1 TPM1 FHDC1 TMEM40 HEG1 SCEL SGK1 PCDH7 ADM FAM167A PI3 TNFAIP3 STARD13 RBMS2 SERPINB13 KPRP
Column: capr-25-0027_supplementary_table_2_suppst2.xlsx-E-_Related_to_Supp_Fig_2I-Unnamed_2

Genes (9): DUSP1 SERPINE1 FSTL1 SLIT2 NDRG1 TGM2 AGFG2 DAB2 SGK1
Column: capr-25-0027_supplementary_table_2_suppst2.xlsx-E-_Related_to_Supp_Fig_2I-Unnamed_3

Genes (108): KRT7 GRK6 CDH4 INAVA SLC46A1 SH3TC1 QSOX1 CGN AKAP12 SPARC TTC9 NDRG1 SLC20A1 HEG1 SERPINE1 SERPINE2 TPM1 IGFBP3 FN1 NRCAM NAV1 FRY CHD2 CHD6 MSRB3 FYN NUF2 MAGED1 RAPH1 MICB L1CAM ARSD STRA6 SOX13 B3GALNT1 SLIT2 FADS1 PXDN BLMH CFLAR MAP1B PROS1 TINAGL1 MGLL MAN1A1 TAGLN TCF7L1 PTGS2 COL8A1 ADM ACSL3 MYORG MCAM NR2F1 AKT3 DUSP1 DAB2 TMEM139 PRUNE2 STING1 MEGF6 ADCY6 IRAK3 MYL9 MYPN RHOBTB1 MYADM PEAR1 ZDHHC18 SHC4 SAMD4A NTN4 STC1 SEMA4F NT5E LOXL2 SLC44A2 KCTD14 VLDLR INHBA DOCK5 PPARA THSD4 PANX2 PAPPA CST6 PCDH7 ERBB2 CBLB TUFT1 MACF1 OBSL1 LYN TGM2 RRBP1 TDRKH OSBP2 SORBS3 MITF CCDC80 FSTL1 SYTL4 LTBP1 GPSM1 TSPAN15 KRT18 ADAMTS1 ADAMTSL4
Column: capr-25-0027_supplementary_table_2_suppst2.xlsx-E-_Related_to_Supp_Fig_2I-Unnamed_4

Genes (71): NEDD4L DLG1 C3 CCDC80 RAB11FIP1 WWC2 CCN2 ARK2N GATA6 WWC1 TNFAIP2 PLOD2 IL6 ABL2 ASAP1 RAB3B TSC22D2 CXCL1 CXCL2 PDZD2 DMXL2 FAM167A CXCL3 MGLL UGCG RAB11FIP3 ATF3 PTPN12 SQSTM1 ICAM1 CGN SAMD4A NTN4 TXNRD1 CHRNB1 BIRC3 CXCL8 KLF6 USP43 DLC1 EPHX4 TUFT1 NFKBIZ STARD13 PDGFB TFRC NFKB2 SLC22A5 MYO6 CLDN1 RASA1 NEXN KRT7 KRTAP2-3 LYN SPATA13 ZSWIM6 ADAM19 ZBTB38 CD274 ANGPTL4 ANKLE2 PLK3 ARHGAP42 CDC42BPA COBL NFE2L3 NIPA1 KDM6A PAPPA TNFAIP3
Column: capr-25-0027_supplementary_table_2_suppst2.xlsx-F-_Related_to_Fig_6A-Supplementary_Table_2F-_Related_to_Figure_6A

Genes (45): SLC22A5 SLC38A5 FLNB PLOD2 DLC1 SLIT2 ANGPTL4 PYGO1 DMXL2 CXCL8 ITGA2 ASAP2 CXCL2 EDEM1 ATF3 PTGS2 CDC42BPA ZFHX3 CSF1 SQSTM1 TNFAIP3 HIVEP2 TINAGL1 PROSER2 AAK1 TSC22D2 CXCL3 DHRS3 ICAM1 AOX1 ASAP1 COL12A1 FAM167A ANKLE2 CCDC71L CD274 MICAL2 AFF1 IL6 IRAK2 NFKBIZ DMBT1 TXNRD1 ADAMTS12 LHFPL2
Column: capr-25-0027_supplementary_table_2_suppst2.xlsx-F-_Related_to_Fig_6A-Unnamed_2

Genes (16): GLIS2 DPYSL3 FBLN2 PIM1 CSDC2 RUNX2 ZNF469 COL8A1 UCHL1 COL12A1 COL5A1 LOXL1 NID2 FBN1 ROR2 SULF1
Column: capr-25-0027_supplementary_table_2_suppst2.xlsx-G-_Related_to_Fig_6B-Supplementary_Table_2G-_Related_to_Figure_6B

Genes (28): KRT18 GREB1L WWC2 NFE2L3 DGKG GDA VEPH1 KLHL5 FOXF2 BDNF ARHGAP42 FAM167A NR2F2 WIPF1 BACH2 DLC1 ADGRG6 SAMD4A HOXB2 PREX1 IL18R1 LYPD1 FOXA1 STARD13 SORBS2 KRT7 SIM2 TMEM156
Column: capr-25-0027_supplementary_table_2_suppst2.xlsx-G-_Related_to_Fig_6B-Unnamed_2

Genes (13): RGS12 S1PR3 EFHD1 FAM43B CSDC2 NKX2-5 ERBB4 MLPH SIX1 FOXA1 DIO2 PREX1 ALCAM
Column: capr-25-0027_supplementary_table_2_suppst2.xlsx-G-_Related_to_Fig_6B-Unnamed_3

Genes (18): PCDHA12 PCDHB2 PIK3R5 MYPN SIM2 MITF FOXA1 ZNF730 SLC25A18 ANKRD65 RGS12 CLDN11 VEPH1 YAP1 FBLN1 SHISA9 JAK3 LONRF3
Column: capr-25-0027_supplementary_table_2_suppst2.xlsx-G-_Related_to_Fig_6B-Unnamed_4

Genes (18): GATA6 TLR2 FUT3 VSTM2L PITX1 C1QTNF6 SLC6A11 EHF LRRC4 SCEL TENT5B P2RY1 SCNN1G S100P CARD6 HRH1 ZNF813 SDCBP2
Column: capr-25-0027_supplementary_table_2_suppst2.xlsx-H-_Related_to_Fig_6C-Supplementary_Table_2H-_Related_to_Figure_6C

Genes (26): TIMP2 MSN FNDC3B CD74 NID2 ADAM19 ZSWIM4 COL8A1 SGK1 FN1 TNFAIP2 TANC2 AEBP1 PLAU PXDN PIM1 ITSN1 HTRA1 INHBA COL6A1 UCHL1 SPARC C1orf74 PODNL1 COL5A2 KANK4
Column: capr-25-0027_supplementary_table_2_suppst2.xlsx-H-_Related_to_Fig_6C-Unnamed_2

Genes (133): DUSP1 ADAM19 SQSTM1 TPM1 SAMD9 OASL LYN FGF5 SAA1 EHF CARD6 CLIP1 RIGI S100P ELF3 PRDM1 SQOR LCN2 UBE2H NFKBIZ RARRES1 GATA6 HID1 COXFA4L3 OTUB2 SAMD4A SCEL NTN4 ANGPTL4 ACSL1 CLDN1 KLF6 HBEGF A2ML1 GALNT12 TDRD7 GAB2 CXCL1 FUT3 EFNA1 KRT7 LRP10 CST6 SLAMF7 MAFF H1-2 CDC42EP2 ADGRF4 TMEM156 MYO1B CLCF1 CCDC68 CXCL8 DTX3L RNASE7 CGN KRTAP2-3 VSTM2L PLAUR PAPPA SLC37A1 IL1B PLAU SLC8B1 GRAMD1B PGM2L1 H2BC5 STAT5A SRPX2 NMI GSAP C3 TM4SF1 NFKBIA STARD13 TMEM40 HDAC9 OCLN DAPP1 NCCRP1 KLHL5 TUFT1 PDZK1IP1 IL7R ICAM1 KRT81 MUC1 USP43 LPXN ZDHHC18 TNFAIP2 CYGB PARP9 TTC9 SAA2 MGLL FYB1 FAM167A TACSTD2 NFKB2 TSC22D2 AGR2 ADAMTS1 CXCL3 MELTF TP53INP2 TMEM132A SYTL4 LLGL2 RHOB IER3 CLDN4 H2BC21 H4C8 FOXA1 GPX2 KRT18 CLDN7 PADI2 SPRR2D CCDC80 ADGRF1 IGFBP3 QSOX1 GPRC5A ABCA3 PARP14 MYO5B KLHL2 ZSWIM6 BICDL2 TNFAIP3 TMCC3
Column: capr-25-0027_supplementary_table_2_suppst2.xlsx-H-_Related_to_Fig_6C-Unnamed_3

Genes (47): STRA6 DEGS2 DOP1B SLC67A1 PLCD4 CCNG2 PODNL1 LAMA5 KRT81 GPX2 EPS8L1 ITGA3 REEP6 PGM2L1 MYO1B S1PR3 MUC1 MICAL1 KCNMA1 VWA1 MNMIP1 ALOX15B AGR2 APOE SHISA4 TIMP1 UBE2H MYO5B TMEM132A PRSS22 FOXA1 CLDN7 SSTR1 PROM2 DBNDD1 CAPG LAMA3 DYRK1B INHBA TMEM79 ERBB2 AJAP1 ACSF2 TSPAN1 ARHGEF16 MXD4 SEC14L2
Column: capr-25-0027_supplementary_table_2_suppst2.xlsx-H-_Related_to_Fig_6C-Unnamed_4

Genes (54): IL6R STC1 SGPP2 B3GNT3 PCSK5 DSG3 EREG IL17RE JAK3 AOX1 IL20RB SCNN1G ITGA6 KRT15 FOXA1 PITX1 AGR2 AKR1B10 ZNF185 HBEGF PEAR1 AHNAK LPXN OSBP2 GCLC FBLN1 ZC3H12C PLCD1 SCNN1A MITF TLR4 ACOT11 FRY YAP1 TMEM79 HAS3 BHLHE41 RAPH1 KRT6A LY6K TGM1 MYPN ALDH3A1 SDCBP2 ARL4D SLC46A1 ADIRF DEGS2 KLHL2 SYT12 SHC1 SH3TC1 LRRC4 VEGFC
Column: capr-25-0027_supplementary_table_2_suppst2.xlsx-H-_Related_to_Fig_6C-Unnamed_5

Genes (75): PRSS8 UBE2L6 GNAI2 H3C4 NFE2L1 CRIP2 SOX13 IFI35 LLGL2 POLD4 SERINC2 PPDPF HLA-B FBXO6 OTUB2 TAPBP TMEM79 VSTM2L CORO1A ACOT11 MINDY1 SIPA1 PLAAT4 HSPB1 GPSM3 TMPRSS4 NUF2 SREBF1 RAB25 FGFR3 DBNDD1 PCDH1 S100A14 DLG3 NPDC1 TYMP P2RY6 PLCB3 PLXNA3 S100A7 IFI44L GPRC5A PTK6 TMEM132A SLC16A3 METRN C1QTNF6 IRF5 RAB31 APOL1 SH3BGRL3 ERBB2 INHBA HLA-DQB1 OASL ADM2 H1-2 TMEM219 CUEDC1 DNASE1L1 SLC67A1 PITX1 IFITM3 IFITM2 STK32C SLC2A6 NCCRP1 MX1 OAS2 NME4 RNF213 ANO10 FADS2 TMC6 CRABP2
Column: capr-25-0027_supplementary_table_2_suppst2.xlsx-H-_Related_to_Fig_6C-Unnamed_6

Genes (1437): GATA6 DPYSL3 HRCT1 ERRFI1 MLLT11 MXD4 PABPC3 CUEDC1 COL12A1 CFI ANPEP ANKRD1 TPBG FADS1 PLAU CGN HMMR IFNGR1 GABARAPL1 EFNA1 TSC22D2 CNTN3 PITX1 SIPA1 HTRA1 ZBTB10 GLIS3 DMTN LTBP3 MICAL2 PCDH18 DTX3L SETBP1 SUSD5 MAP1B MSN SEMA6B IL20RB INHBA CAPN12 PCDH7 ECT2 COX7A1 ORAI3 ABAT EN1 APOL1 SOD2 PANK3 NFKBIA LOXL2 SMOC1 TIMP2 STMN1 SLC26A2 FSTL1 CD63 RGS17 BEND7 ERCC2 CYP27B1 IRAK3 KCNJ12 TDRKH LYPD6 IL6R SEMA3E LRP10 ITGA2 UGDH BLTP1 VWA5A SERPINB6 NIPA1 CCDC92 KRT6B MAF CRIP2 INF2 PLAC8 ZFC3H1 KDM6A DLC1 TMBIM1 CRACR2B SERPINF1 HIVEP2 AMPD3 CLMN CLDN16 CA9 OTUB2 KCTD12 AGO4 HOXA2 FAM20C TUBAL3 JPH2 MATK ZDHHC18 LAMB2 ANKLE2 HLA-E POLD4 FBXL7 NRGN TNS3 SH3BGRL3 ADAM8 LTBP4 PLOD2 CLEC11A GTF2H5 SLAMF7 SAMD5 TINF2 USP9X GJB4 BICC1 KRT13 SENP6 UNC5D MPRIP EPHB2 VEPH1 ARK2C EFHD1 MYL9 DNAJC6 JAK3 MNMIP1 LPXN PCDH12 SEC14L2 ALDOC IL10RB ARHGEF28 CHD2 EVI5L DYSF DRAM1 USP31 CFLAR HOXB9 P4HTM LAMP2 RHOBTB1 ABCA3 SVEP1 ERBB4 CMTM4 SIPA1L1 RBMS2 NKX2-5 CBR3 PRSS12 PPFIA4 FRMD5 LRRN1 PANX2 SACK1A H1-4 ABTB1 POLM ADORA1 SPATC1L ZSCAN30 KIF13B BRWD1 TGFB1I1 MCL1 BLTP3A AHCYL1 LIPG CLDN4 IER3 PAPPA MICU3 IRAK2 ZSWIM6 OMD ISL1 AHNAK2 MLPH ENTPD3 VPS13C ADCY6 TMPRSS4 GNA12 CCDC9B FGFR1 RAB5B KCTD14 S100A7 SEMA6D ABL2 HOXA13 LYPD5 THY1 ACADL GCNT1 TINAGL1 SCCPDH SERPING1 GSAP ZNF730 ETS1 TAGLN ATOSA CTSH MANSC1 RRBP1 GRHL1 NTN4 PRXL2B SYTL4 TRMT9B TXNRD1 GPNMB MYO1B S100A14 NID2 ABCA7 DAB2 NECTIN2 TLCD2 TGFB2 OTOGL WWC1 SDCBP TMEM139 SLC2A1 FARP1 FYN APC2 UBALD2 WNT5B TREM2 IGSF3 PPL L1CAM SAA2 DOK1 DEPP1 ADAMTS12 ERBB2 SFXN3 SIGIRR LRATD1 LCP1 FNDC3B FRK PLA2R1 SELENOP EPB41L4A TFRC ZNF185 H2BC15 SAMD12 PDE5A PIK3CD COXFA4L3 SH3PXD2B SLC39A14 RAPH1 CYBRD1 CERS1 TF S100A10 SCEL NFKBIZ MAPK12 ULK2 GALNT6 SPRR2D TMEM79 P2RY6 CEMIP TWIST1 PPP2R5B LZTS2 ZFP36 ST6GALNAC2 DENND4A NABP1 SSH3 RRAS REPIN1 CLIC6 SPTBN1 CHRNB1 DENND1C TM4SF1 ASAP2 DBN1 TEAD1 TERT MEIS2 HID1 HRH1 AKAP13 JAZF1 FAM167A TMEM156 PNPLA7 IL36G GRAMD2A ZFP64 NID1 PADI2 ANGPT1 UGCG POPDC1 PDLIM2 RGS12 TUFT1 HOXA11 SAA1 CD200 PPP1R18 COL5A2 HAS3 RAB3D RAB26 SULF1 PRSS21 YAP1 EVI5 AAK1 TNFAIP3 CCN1 SLC17A9 TMEM132A ELK4 FYB1 EFEMP1 FHDC1 FCHO1 ADGRG6 KCNMA1 NDRG1 SYNE1 GBP3 NIPBL SIM2 LAYN SHCBP1 CCNG2 VEGFA MAP2K2 EPS8L1 EREG PNPLA3 TMEM40 PLEKHG4 SORBS2 S100A7A GAS6 CCBE1 TANC2 KIF26A CDKN2B SVIL FLOT2 GRB7 GDF11 HLA-B PPARA SSTR1 FAM43B KLF8 CPLANE1 IDS TGFA HDAC11 BIRC6 IFI35 CAST ST6GALNAC3 FAR2 STK32C PSD3 CYP27A1 DNAJB6 PLD5 VCAN PTPRK MDFIC COL13A1 SERPINB1 SOCS2 RAPGEFL1 OCLN SEC14L1 CBS PNRC1 KRT81 GCLC TRIO GRAMD1A PPP1R3B KRT18 NANP ICAM5 NMI IL33 PTGS2 HS3ST3B1 RCSD1 NUFIP2 FSCN1 VAT1 PDE4A SLC37A2 USP34 RHCG RASA1 PHYKPL HLA-DQB1 SPINT1 B4GALT1 TK1 ADSS1 ACSL1 TACC2 KLK7 SMARCA1 PIP5KL1 WIPI1 BLMH NRXN2 SPARC ANXA6 LPIN1 H3C4 MAN2A2 CD55 SKIL LRRC7 RHPN2 C1QTNF1 NNMT FAM114A1 SLC46A1 IL1R1 AKAP12 GULP1 PTPRG ARHGAP45 CAMK2B TSPAN12 SLC16A12 CLDN11 MCFD2 SYT12 AFAP1L2 BBX SLC22A23 GRB10 ARSD CCNJL TNFSF9 NFATC4 ANXA10 SATB2 RAB11FIP1 ITGA3 ADM RIGI AGFG2 NT5DC3 KRT6A LYPD1 ZNF114 NYAP1 EPDR1 RASSF6 ADAM9 LOXL1 CD40 KRT15 ELAPOR1 KRT7 SPRR1B IL18R1 GALNT12 PRTG PTPN12 SLC7A6 C1R IGFBP4 SMIM14 LTBP2 AKR1C3 FRY PPARG DOP1B COL4A3 NTNG1 CD70 SLC16A5 CD99L2 KANK3 TRO KRT75 TIMP1 THSD4 SLC34A3 METRN P3H3 HSPB1 PGM2L1 MGAM SLPI ZNF106 MISP WWC2 PLCB3 FLG EPHA1 MYPN FLNA DYRK1B MYO7A SUSD2 PDZK1IP1 FASN LY6K EXOC6B CLCF1 DRC11 GSDMC NME4 SOX13 ASAP1 SYNPO STAT5A COL4A1 PTMS AKR1C2 ZNF496 PLAAT4 SERPINE2 PROM2 CD274 GNB3 CENPF FAM184A SV2A SLIT2 RHOB SNX33 ARL4D TBC1D10A OBSL1 PLAAT3 PIK3IP1 KRT17 GLUL BASP1 PARP14 SERPINF2 PLEKHA6 LLGL2 KIRREL3 UNKL SIX1 ZNF581 ZC3H6 NR2F2 LAMB1 AEBP1 PCDHB5 ATF3 CRMP1 GPR176 AGPAT4 ZNF662 NOTCH3 LYN C1S SH3KBP1 C1QTNF6 CNTNAP1 GSN SDCBP2 GYPC ENTPD2 DYNC1H1 FOXA1 POU2F1 PRDM16 SLC44A2 MYO5C LRRC4 AGR2 GNAI2 COL4A2 ADAMTS1 APOL3 TNIP1 AFF4 KCNK17 TMEM98 SERPINE1 SERPINB13 NPAS2 SLC16A14 FAT1 NEDD4L SDR16C5 MEGF6 ATL1 TRAM2 C1orf74 ADGRF1 MST1R SLC25A37 CSF3 SAMD9 CYGB GRAMD1B ETV5 LAMA4 CCDC85A GPSM1 ALOX15B FBXO6 NR2F1 RUNDC3A NCF2 TNRC6B IGF2BP2 MYLK FBLN1 AIFM2 ARMCX1 ANKRD65 PLP1 CREG2 SYNE2 VCL SMURF2 DDAH1 FBLN2 CIMAP1B RGL3 GPRC5A NBR1 RAC2 SORT1 PODNL1 CXCL1 SERINC2 GDA CDCP1 FAM131B CCDC93 ERN1 ZNF382 FN1 SEMA4A FCHSD1 MVP RAB31 IL17RE SMG1 MRGPRX3 OCEL1 ACSS2 PYGO1 H6PD NOL4L PRKAA2 ATP7B G0S2 FZD2 CD14 CBLB PLD2 DUSP1 PPDPF ZXDB EDEM1 PRSS22 RNF213 TOP2A LRCH3 IL17RD NPC1 PLAUR LGALS1 UGT1A6 CD276 DNASE1L1 PERP AXL MICAL1 CTSO B4GALNT1 ALDH3A1 RAB6B PCDHA12 ITGA5 NFE2L3 SCNN1G PTK2 DAPK2 TFPI2 BCL3 OAS2 NCOA3 SRPX2 H1-3 RADIL MYO1E VSTM2L CCN2 COL8A1 RAB25 SH3TC1 TACSTD2 P2RY1 MYO6 TTC6 MAP4K4 TBX2 HDAC9 CDC42EP1 PCSK5 PDCD4 PRSS8 ZNF705A ALCAM GATA4 SGMS2 PLPP2 H1-2 SERPINA1 ARHGEF16 TSPAN3 B3GNT3 PLCD4 FBLIM1 IL7R CYP26A1 ATP8A1 TJP1 ATP9A ARHGAP42 TTC7B IGFBP3 SLC16A4 MAN1A1 TOB1 SYNC RNF24 BDNF ITGB2 VSIR TSPAN1 TRIM6 UBE2H STRA6 IRF5 TMEM219 NGFR ZNF704 FLI1 CCND2 TGM1 CLMP ATOSB FAM219A ESR1 OSBP2 CLDN7 DSG2 TMC6 ADAMTSL2 CPT1C MYBL1 ITPR2 SLITRK6 TAFA2 TMEM255A MAN2B2 MRAS BNIP3L FGF2 CLCA4 SLC6A11 SLC2A6 CSDC2 NT5E TP53INP2 REV3L NPEPPS CXCL8 ADAMTSL4 AJAP1 BIRC5 RELB SERPINB3 TSC22D4 C3 TICAM1 SLC35G2 B3GALNT1 KMT2A TNFSF11 TRIM49 MAFA TNNT2 KLHL2 ARAP3 CSF1 ZNF556 UNC13D A2ML1 TRIM49C FLNB FBXO32 ZC3H12C GLIS2 NRCAM HYI SMAD3 PARP9 CD74 SH2D4A EMP2 FOSL2 PLPPR2 MACF1 SHC1 TNFAIP2 ADAMTS7 PLCE1 FAM117A MYORG TMCC3 PIM1 MTSS1 MX1 CDA SCD OBSCN LOXL4 TDRD7 LAMC2 GREB1L SQSTM1 RFTN1 IFI44L PLAGL1 PLIN2 S100A9 GPRASP3 COL5A1 LPL VEGFC EGFR ETV1 TRPM4 FERMT2 TXK RAB11FIP3 TCAF2 TAPBP IFIT2 ABHD8 SAMD9L TAOK1 USP43 SGK1 WASL MR1 SNCG PM20D2 KRTAP2-3 ERO1A SLC25A18 ZNF620 SEMA7A ARHGEF10L GLS ST6GALNAC1 NALCN TLCD4 MEF2D DLG1 STC1 RNF169 ASIC2 SLFN11 PDGFB LARP6 ANO10 INO80D REPS2 FNDC1 FUT3 CYP4X1 PIK3R5 DHRS3 SHISA4 CRYAB TPM1 IL17RC LAMA5 SMOX ARHGEF37 ISL2 ACTG2 FHOD3 DBNDD1 RAB11FIP5 DMBT1 CBL LRP6 DUT PTPRB DLG3 ITSN1 ANKUB1 NYNRIN PTPRS PLIN3 DCLK1 CARD6 FGB PRAF2 FXYD3 MYO5A ADGRF4 CLIC4 CDC20 KIFC3 IGSF10 VLDLR DENND3 DSC2 GSR NPDC1 SLC37A1 NIBAN1 TUB HSD3B7 CDH4 SLC2A12 MINDY1 GABBR1 NUF2 SCARF2 COBL HEXB TTBK2 NRK DGKG ACSL3 MYRF CHD6 SDK1 HEG1 XDH TPPP DCUN1D3 TTC22 IKZF2 SAMD4A TCF7L1 ACOT11 DIPK1B CDC14B CDKN2C CATSPER1 CFAP251 ARHGDIB VHL CRYL1 SLC9A7 CLDN12 CCDC71L CXCL2 FADS2 LTBP1 TMC7 NCCRP1 RASGRF2 NFKB2 MED13 GPX2 CFD GGT5 MICB C8orf88 SERPINB9 FOXF2 DDR1 GJB2 PHF21A GLRX AFAP1 SLC20A1 STAT4 TMEM44 ELF3 AKT3 INAVA CXCL11 RHOBTB2 IGFBP7 TGIF2 FILIP1L DTNA MROH6 LMO7 PLCD1 PLEKHA7 KIF3C ADAM19 RNASE7 SLC9A5 ARFGEF1 UCHL1 ANO6 DOCK5 ITPKC SLC16A13 IRF6 ZNF483 RHOBTB3 TNS1 CXCL3 ETV6 CEBPB TSPAN11 FGFR3 ADCY4 SREBF1 LSR NHSL3 CDC42EP2 PDE11A ALS2CL SEL1L3 SLC27A1 SLC16A3 PROSER2 PKN1 NOX4 LZTS3 PCDHB2 NFAT5 ARHGAP31 THBS3 MAFF CYP24A1 CKB ADCY7 MAST4 SGPP2 GPSM3 NAV1 MELTF SLC25A23 NAV2 TENT5B KHNYN AMOTL2 FAT4 ZDHHC2 NRBP2 PROS1 ESX1 RUNX2 SEMA6A PFKFB4 PHACTR1 STARD13 FUCA1 RFLNB TP53I11 ATP2B4 THBS1 FKBP1B GATA2 STYXL1 IFITM2 ARFGEF3 FNDC4 HDAC7 XRN1 LRRN2 ACLY CAMK1 CRIM1 IFITM3 ZBTB38 GARRE1 MKNK2 ADAP2 C2CD2 DSG3 SEMA4G ZNF813 AKAP11 GPATCH2L FCRLA PTP4A1 SLCO3A1 NEXN APOE VIM HS6ST2 TOM1L2 H1-0 ADM2 CDH8 ZNF320 SLC22A5 GRK6 RASA3 DIO2 TLR2 TNFRSF10D SPRR2A FBXO27 LHFPL6 CDH1 FADS3 ADAMTS9 C1RL REEP6 KIAA1549 FSD1 DAPP1 AOX1 ARK2N TOX ZBED6 ADIRF APH1B DMXL2 PCDHA11 CHD3 SPATA13 SEMA3A MSC EPOR TOR4A IL1RN HOXA10 SLC30A4 LAMA3 SLC43A1 LRP1 CORO1A RALGPS2 CHDH CAPG RAB3B A4GALT OSBPL2 FCGRT PBXIP1 TMEM91 EHBP1L1 SLC38A5 UTRN BPTF SCNN1A ICAM1 RARRES1 PREX1 CNN3 ANK1 FLII COL6A1 YPEL5 PEAR1 MITF BICDL2 GPR37 PTGES SLFN5 MMRN2 SYNE4 ARHGEF25 LIMD2 FBN1 CPD QSOX1 MALL PTAFR RAB27A PTPRJ PRUNE2 HBEGF IGSF8 HOXA6 KIF7 ZNF469 HOXB2 PCDHGA12 GAB2 SORBS3 KLF6 GLP2R AKR1C1 NRG4 AKR1B10 SEMA4B GRHL3 TUBA1A S1PR3 CRABP2 MAGED1 ACSF2 GBGT1 IGF2R ICAM2 ETNK2 WIPF1 HLA-F BHLHE40 AFF1 PI15 KLHL5 ARHGEF2 CST6 CD82 BHLHE41 HSPB8 KANK4 CLDN1 PMP22 FOSB H4C8 TRIM7 CAVIN2 NEK6 LDLR LONRF3 ZFHX3 VGLL3 CEP112 KLF12 TNFSF10 ARHGEF17 CCDC68 CERCAM CD109 CLIP1 NFATC1 CCDC24 EPHX4 NTS PXDN DNAJC22 SOCS3 MUC1 JDP2 HOXA5 HIF1A BIRC3 ID1 HOXB13 KCTD11 IL1R2 RNF152 SPATA20 ITGA6 MBOAT1 IL1B TBX18 SH3RF3 HNMT DEGS2 TLR4 PLK3 MARCKS PDZD2 SERPINB2 GPAT2 TGFBR3L LPP PSAP HEPHL1 OSMR KCNJ15 LIF LCN2 ANGPTL4 HOXB3 CACUL1 HES7 RIT1 NF1 RNF212B CFH FGF5 SNTA1 SETD2 VWA1 GADD45B SCHIP1 MGLL TRIM58 TSPAN15 IFNLR1 RIOK3 TESC SLC4A3 ZSCAN4 CDH2 NALF2 PGGHG HAND1 KIAA1549L TBL1X OASL KCNK2 CNRIP1 NFE2L1 AHNAK ADGRE5 TTC9 ACP6 CACHD1 SLC67A1 SCG5 ADAMTSL3 SIAE S100P H2BC21 PPP1R26 ACO1 MAOA STING1 OPTN H2BC5 FUOM CDC42BPA ZNF69 LAMB3 SPTAN1 SHISA9 SQOR PXYLP1 TPCN1 PTPN14 CCDC80 FGF11 ZSWIM4 KYNU ITGA1 ARHGAP26 PI3 CPVL FNBP4 SPEG ST3GAL1 THEMIS2 EPG5 MCAM CASP14 PPP4R4 CUL4B SEZ6L2 UBE2L6 SEMA4F SELENOM PLPP4 ZNF3 PLXNA3 PHGDH MYO5B RCAN3 PTK6 EIF4E3 FGFBP1 EHF PATZ1 SPP1 MFGE8 RIPOR1 KPRP ISYNA1 LHFPL2 SAT1 ZC3H12A SHROOM4 CXCL6 SYT1 SPSB1 EPB41L1 MYADM SH3BP2 PLEKHG2 ME1 UBR4 MPDZ CHST15 MAP2 LINGO1 GPR68 PDE1C IL6 RAI14 CLCN6 ZNF22 MSRB3 C1orf226 RUBCNL HHIP SLC8B1 NMUR2 PCDH1 PLAT BACH2 ROR2 SLC9D1 ARFGEF2 FOXQ1 BTG1 SHC4 TGM2 SYNM MAML3 TYMP CDK17 ZER1 PRDM1 S100A8 AK4
Column: capr-25-0027_supplementary_table_6_suppst6.xlsx-A-_PutativeYAPTargets_Scoring-Unnamed_0

Paper: PMC13040214 (part 3 of 3)
